Source: Rummagene, which extracts columns of genes from supplementary tables. Genes are given as human symbols even where the study used another organism, and not in the table's order.

Genes (6): IFIH1, OSTN, PTPN22, IKZF4, PTPN2, INS
Column: media-1.xlsx-ST2_-_non-DR3DR4_nonMHC-Locus; media-1.xlsx-ST3_-_non-DR3DR4_Credible_Sets-Locus
Caption: obtained genotype data for 29,723 T1D and control individuals from five European ancestry cohorts (**Supplementary Table 1**)

Genes (82): IKZF4, ADCY3, NEURL4, BAD, BACH2, GATA3, NOTCH2, CFTR, RUNX3, RGS1, CPE, RNLS, CCR5, CD226, DLK1, TOX, IRF2, ACOXL, SIRPG, DEXI, RAD51B, PTPN22, COBL, MAPT, IL7R, STAT4, FLI1, AGO2, PRKCQ, ZFP36L1, HORMAD2, CCR7, COLEC10, CTSH, TNFAIP3, GP2, CAMSAP2, NRP1, AIRE, IRF1, INPP5B, CTRB2, EMSY, C1QTNF6, GPR183, PTPN2, KLRG1, IL10, IL2, ITGB8, AFF3, PSMB2, PGM1, IFIH1, FUT2, RBPJ, SH2B3, TAGAP, IL27, IKZF1, PTPRC, PRR15L, SKAP2, INS, LMO7, PRF1, IL2RA, CD69, GSDMB, CYP27B1, TYK2, ITGB7, GLIS3, CTLA4, PRKD2, UBASH3A, CAMK4, BCL11A, UBE2G1, RASGRP1, BATF3, IRF4
Column: media-1.xlsx-ST6-_CMH-BD_test_nonHLA_All_T1D-Locus
Caption: obtained genotype data for 29,723 T1D and control individuals from five European ancestry cohorts (**Supplementary Table 1**)

Paper: PMC10659516
